Paper: PMC6339939
Source: Rummagene, which extracts columns of genes from supplementary tables. Genes are given as human symbols even where the study used another organism, and not in the table's order.

Column: fgene-09-00737.nxml--Gene
Caption: Lankan, Egyptian, and Brazilian chicken populations. Eight significant regions on chromosomes 1 (1.71–2.72 Mb; **4**)  List of genes in the identified putative selection signatures among Sri Lanka ecotypesGRIP1TLR3NFKB1MTNR1AFAT1PDLIM3UBE2D3CCDC110SLC9B2F11FAM149ASORBS2C4H4ORF47CENPEBDH2CISD2MANBACYP4V2
Genes (17): BDH2 CCDC110 CENPE CISD2 CYP4V2 F11 FAM149A FAT1 GRIP1 MANBA MTNR1A NFKB1 PDLIM3 SLC9B2 SORBS2 TLR3 UBE2D3

Column: fgene-09-00737.nxml--Gene_1
Genes (56): ACSF3 ANKS1B APAF1 ARG2 ATP2B1 ATP6V1D ATXN1L CDH15 CHST4 CHST6 COG8 CRADD DEF8 DRC4 DUSP6 EEA1 GABARAPL2 GARIN2 GPHN HAS3 IKBIP IST1 LTA4H MARVELD3 MC1R METAP2 NEDD1 NFAT5 NUDT4 PHLPP2 PIGH PLEK2 PLEKHG7 PLEKHH1 PMFBP1 POC1B RAD51B SLC22A31 SLC25A3 SNAPC3 SNRPF SNTB2 SOCS2 SPATA2L TCF25 TDRD15 TERF2 TERF2IP TMED6 TMEM229B TMEM231 TMPO UTP4 VPS4A VTI1B ZNF821
